Gene lists read by software from the paper's tables and supplementary files (Rummagene). Names were converted to human gene symbols, whatever the organism studied; row order is not kept.

Genes (597): MYO1C, IL33R, TLN2, SLC7A8, METRNL, NLRC5, TRIM29, TNS3, CD300A, ITLN1, PRKCB, OBSCN, PIK3R6, MASP2, POU6F1, RNF207, PHLDA3, ANKHD1-EIF4EBP3, COL6A6, EME2, ZNF623, AMH, PRG2, RGPD6, UNC5CL, TLX3, CPT1B, PSPN, PLIN4, ASIC3, ADSS1, EVI2B, RBPMS2, ZNF667, SPTBN4, N4BP3, ZNF577, PSMB9, TAPBPL, OSBPL1A, ITGA10, SLCO2B1, LAMB3, MED8, DPEP2, CCDC85C, INKA2, SLC6A19, CREB3L1, C4A, WNK4, MYO5A, ZNF385A, CLC, CCND1, GYPE, HDC, HLA-DPA1, PDE1B, SH3BGR, DRP2, GALNT5, EDA2R, EMP2, HERC6, APOBEC3H, CSPG5, KLF15, LY6G5C, LY75, LRG1, CMKLR1, FKBP1B, RNF122, BAIAP2L2, SHISA7, TTLL1, MS4A3, IGFLR1, NRARP, HDAC5, AQP1, ANKRD18B, PSKH1, KLRG1, ARHGAP32, SUSD2, HGF, RTL9, GPR27, ZCCHC14, SKIL, TTC13, LGALS3BP, C5AR1, TNFRSF12A, ESPN, COL7A1, FCER1A, PRSS57, ABCC2, PSD, SERPINB6, AARS1, PCED1B, PLPP4, RABL2A, KIAA1549, DHX58, VPS8, TNFAIP3, RAPGEFL1, LOC102724560, PLAAT4, PELI2, H3C10, PRRT1, HDAC4, GIMAP2, LRRC56, ANPEP, ST3GAL3, CXCR4, CERK, XAF1, MYZAP, ICAM3, REC8, CEP170B, PTK7, ZNF492, ZDBF2, RASA4B, CPNE7, CTSL, LRRC61, CPA3, SACK1E, FAM228B, C1orf21, VIL1, ADM5, RSAD2, PLOD2, NETO2, NYNRIN, ANO9, IFI44, PCGF2, TRAPPC6A, ST6GAL2, VAV2, TNFSF9, GUCY1A1, USP44, TRIM74, LEAP2, CHM, MAP7D2, GPAT3, ALDOC, OAS3, SYNJ2, CD70, ALOX5AP, NLRC3, ARPC4-TTLL3, BMP8B, MOV10, ERG, C2, SLC20A2, FGGY, TUBA1A, IL2RB, CD34, RASA4, AMIGO2, LONRF2, EXOC4, ZSCAN30, CORO1A, CARD16, HBG1, LMF1, BTN3A3, TAX1BP3, ZNF704, PIEZO2, HBG2, HBZ, SEPTIN6, ACSBG1, IMPA2, CCR4, CHAC1, AJM1, SLFN5, ZMAT3, DENND2D, CYP27B1, KIF5A, CYB561, TRERF1, RNF170, FGF11, MUC20, SOWAHC, LAMA5, MAEA, TMCC2, DNAH1, C1QTNF6, SMAP1, VWA5A, MYEF2, TMEM187, PILRA, FZD1, TEX15, CCR7, KCND1, ARAP2, SLC1A4, HLA-DRA, ZDHHC11, FBXO42, ZNF862, MYO1A, TTLL3, CNNM1, FZD4, CAPN5, CEACAM19, PIWIL2, DET1, HLA-DRB1, IL2RG, GRAP2, CLYBL, UNC13B, SCARF1, CD4, RNF169, SACK1A, COL11A2, CCER2, AXL, LRRC37A3, ALDH8A1, GNB1L, PLXND1, HYI, CAPN3, IFI6, LRRC17, PEG3, PLEC, RAB44, TLR3, CST7, PHGDH, CIITA, IGFBP4, TRIM67, IQSEC3, ITGAM, ITPR3, DECR2, APLF, TEAD3, ZCWPW1, RNF146, NDRG1, ADAM11, KLHL13, NMU, PLXNA2, AKR1B1, ZC3H12B, HES2, PNMT, GPR153, FBN1, MYRF, LGR6, PAIP2B, ATP10D, SLC2A10, PLEK2, MROH6, CELSR3, AGAP1, MACC1, XXYLT1, DYSF, CCDC78, FAM229A, WWC3, DNAH10, LDAH, CBS, RASGRP3, ACTR3B, CACNA2D4, USP18, LRRC24, ZFHX3, FBXL4, BACE1, IGIP, AGMAT, CASZ1, C20orf204, CPED1, CFAP53, DNASE1, NPW, IRF2, HOOK1, FLI1, ANKEF1, SPIB, THSD8, ZNF362, ATP8A1, DDX60, PODNL1, MROH8, MPIG6B, P2RY11, DIPK1B, IL16, PLVAP, ALOX5, UBA7, SFMBT2, TLR5, SMAD3, BAZ2B, SLC22A4, AKT3, KLC2, FGF2, CTSW, RFX3, CD68, GPD1, BRME1, GYPB, MYCBPAP, SH3RF2, WSCD2, SPTAN1, HES1, LOXL4, SIGLEC6, SLC25A34, FNDC10, SLC25A6, CAMKK1, CPNE1, DDAH1, DEMA1, SLC4A4, GLCCI1, ANXA5, INPP1, LTBP4, LRRK1, APOL6, UACA, NLGN3, TUBG2, PEX6, CR1L, GNG7, TST, C5AR2, STIMATE-MUSTN1, SUPT3H, HADH, DDN, PADI4, NHLH1, PAQR6, EPX, TNFAIP6, SLC14A1, ADAP1, TRPV5, STX1B, WNT3, GP1BB, CASP4, CFAP43, RIGI, PSMB8, MLKL, CDK19, AOC2, JUN, SACK1G, MTUS2, ITGB4, MC1R, MEIOB, AOC3, MELTF, FAT1, FAM86B1, TP53I11, HSH2D, SACK1H, YJEFN3, TFPI, PRR5-ARHGAP8, TFCP2, GLCE, GATA5, PPP2R3B, PRX, NPR3, CNKSR1, CAPN2, MSANTD2, ENDOV, TMEM229B, LRP11, KLHL35, FAM234A, NTN1, STS, MAP3K10, ARHGAP8, SV2A, NIBAN3, CILP2, FAM111B, REEP6, CYB5D2, TLCD1, PLXNB2, FCER1G, PDE6B, ACSF3, RPL22L1, SNN, CFAP263, SKAP1, EPOP, SPAG16, PYGM, RASGRP2, MYH15, SAXO2, ALAD, HPGD, LTB4R, PJA1, TSPOAP1, HSF4, FJX1, SLC26A4, EPCAM, MYH3, JAKMIP2, DDT, TNFRSF6B, TRIM73, DOCK10, ARSG, CASP7, MAMLD1, GDF15, CFAP20DC, FGFR3, MS4A2, RHEX, SLC43A2, HLA-DMA, IL17RC, CCDC68, TAS1R3, CELF6, AIFM3, RILPL1, RCSD1, B4GALT6, TEAD4, DMPK, LTB4R2, HLA-C, ZNF827, SYN1, FAM53A, ZMYND11, ZNF425, DISP1, SLC35E2B, LRP5, IQCK, ARL9, PHLDB1, FCGR2B, MAGIX, IFI35, KCNK6, TSTD3P, PABIR3, DMXL2, COLQ, PLEKHH3, DES, STK39, LCT, MAP3K21, ST6GAL1, KIAA1328, CD52, APOLD1, SERPINF2, RAB38, DUSP22, BCAR1, HDHD5, CARD11, MECOM, IQSEC2, MST1, CLEC12A, CLU, WDCP, TMEM223, SPATS2L, ABHD15, TCEAL9, ZGLP1, DNHD1, TNRC6C, KBTBD12, NKG7, NMRK1, PPIL6, GCH1, MFSD2B, PRRT3, P2RX6, SCNN1D, ZKSCAN3, ZNF75D, ZP3, OBSL1, OPN3, IKZF2, TTLL7, SLC5A3, CAPG, SPRED3, MXRA7, PGGHG, DNASE2, APOBEC3D, TMEM121, PTPRH, CD74, MMP15, DDO, ARHGEF9, CDKN1A, CLCNKB, HLA-B, UCP2, CTU2, SHFL, AKAP6, GBP4, SERPINI1, XYLT1, NLRP3, NAV1, PNPLA7, NTRK1, ETS1, POLN, HERC5, HLA-DPB1, BASP1, SCAPER, CPS1, IFIT5, GPR63, SLC27A3, GLMP, CHMP2A, PRKACA, DNASE1L2
Column: BLOODA_ADV-2022-007904-mmc2.xlsx-RNA-Seq-Differentially_expressed_genes_from_RNA-Seq_of_sgRBM12_and_NT_targeted_Day_7_differentiated_CD34_HSPCs
Caption: Supplementary File 2

Genes (598): ASIC3, ZMAT3, ZNF623, CYB5D2, AGAP1, ESPN, MROH8, MAEA, ABHD15, SMAP1, SKAP1, CIITA, EME2, VPS8, KLC2, INPP1, LY75, HLA-DMA, TAX1BP3, LRRC17, BAZ2B, BACE1, WWC3, CILP2, PLVAP, COL6A6, ZP3, PIWIL2, MSANTD2, FGFR3, CPS1, ARPC4-TTLL3, SH3BGR, IRF2, GP1BB, FBN1, IGIP, LTB4R2, AKT3, ALOX5AP, MELTF, PEX6, IGFLR1, CPNE7, WNK4, CPT1B, SLC2A10, PLEK2, DES, ALOX5, CTU2, PYGM, CDKN1A, PRRT3, EDA2R, LRRC61, RASA4, H3C10, OPN3, HGF, C5AR1, CHMP2A, RASGRP3, NDRG1, PAIP2B, MYZAP, GRAP2, TNRC6C, ITPR3, DEMA1, DPEP2, KBTBD12, ZC3H12B, GBP4, NRARP, PEG3, SNN, OAS3, HBZ, FKBP1B, EMP2, LOXL4, ZNF117, TFPI, GPR153, PGGHG, P2RY11, CBS, PLIN4, MAGIX, FCGR2B, FAM86B1, MAP3K21, ENDOV, LCT, ARL9, PRRT1, LAMB3, IL2RB, HLA-DRB1, ABCC2, DDN, UNC13B, PLXNA2, PNMT, ADSS1, BMP8B, MOV10, LONRF2, CTSL, TRPV5, BASP1, TTC13, MYO5A, PSMB9, FAM53A, PDE6B, VAV2, CPA3, TLCD1, SLC6A19, GPAT3, LGR6, HDAC4, MS4A2, JAKMIP2, HBG2, ZNF577, NMU, C2, YJEFN3, SPAG16, SEPTIN6, LRRC24, SACK1H, METRNL, WSCD2, XYLT1, AOC3, FAM111B, FGF11, ZNF492, IKZF2, LRG1, HERC5, NLGN3, SLC20A2, NMRK1, ZNF425, KLHL13, DRP2, SLC7A8, NLRC3, HLA-DPA1, CORO1A, LRRC37A3, C1orf21, ACTR3B, CCR4, DENND2D, CAMKK1, BCAR1, N4BP3, RNF170, SFMBT2, HYI, REC8, TSTD3P, CFAP43, DMPK, IFI6, TRAPPC6A, SPIB, SERPINB6, CFAP20DC, ALAD, CD52, MYH3, ARHGAP32, ANKEF1, RASGRP2, SV2A, MS4A3, PRSS57, CARD11, SOWAHC, NLRP3, HDAC5, ARAP2, TRIM29, KLF15, WNT3, CACNA2D4, GUCY1A1, IMPA2, TRERF1, UBA7, IQSEC3, MMP15, RAPGEFL1, PCGF2, CMKLR1, FZD4, SLC27A3, MROH6, APOBEC3D, CSPG5, RAB44, COL7A1, GCH1, AMIGO2, SLC25A6, FCER1G, DUSP22, NIBAN3, ICAM3, SLC35E2B, EVI2B, ST3GAL3, SCARF1, KIAA1549, MACC1, ITLN1, C5AR2, NTRK1, USP18, C1QTNF6, NAV1, LRP11, CASZ1, P2RX6, TLX3, PIK3R6, MYO1A, DOCK10, CERK, TMEM229B, LTB4R, PRR5-ARHGAP8, GNB1L, MAP7D2, SLC26A4, GDF15, SMAD3, ANPEP, TRIM74, ZNF827, GNG7, PELI2, STS, AQP1, RAB38, RGPD6, CD70, NPW, CAPG, RNF122, PHLDB1, MAP3K10, LEAP2, SLC14A1, MLKL, MYEF2, MYCBPAP, LMF1, XAF1, LRRK1, APOBEC3H, FNDC10, WDCP, FGGY, TMCC2, RIGI, TST, STK39, TTLL3, BORCS8-MEF2B, ARHGAP8, AGMAT, EXOC4, PJA1, B4GALT6, CCND1, DDO, TMEM121, ZMYND11, MC1R, NHLH1, ETS1, LRP5, EPOP, MTUS2, CLEC12A, TNFAIP6, INKA2, MFSD2B, RILPL1, ARHGEF9, MPIG6B, NPR3, ZSCAN30, DNASE1L2, C4A, POU6F1, HLA-DRA, SPTBN4, GIMAP2, SACK1A, ANKRD18B, USP44, KIAA1328, FAM229A, CST7, FZD1, ZFHX3, MEIOB, KLRG1, GPR63, LRRC56, CNKSR1, CD74, STIMATE-MUSTN1, PLAAT4, FLI1, HSH2D, CCDC85C, ATP8A1, KCNK6, SIGLEC6, LTBP4, PLPP4, TSPOAP1, SLC22A4, TNFRSF6B, CD4, TLN2, PHLDA3, TCEAL9, PAQR6, CR1L, CCR7, HES1, ALDOC, DMXL2, CLYBL, TUBA1A, IL33R, GLCCI1, ZDBF2, DHX58, IL16, GLCE, DNHD1, CREB3L1, UCP2, LY6G5C, TTLL7, FCER1A, ST6GAL1, PODNL1, ANXA5, RSAD2, PIEZO2, SCNN1D, CCER2, ERG, DIPK1B, ZNF362, PRKACA, CAPN2, GLMP, ZGLP1, PRX, SLC25A34, COLQ, SHFL, ITGAM, PPIL6, SLC43A2, GALNT5, IGFBP4, GATA5, REEP6, SERPINI1, RTL9, MYH15, AKR1B1, DDT, CARD16, SUPT3H, TMEM223, PHGDH, GYPB, GPR27, PLOD2, TUBG2, MST1, AARS1, AMH, DYSF, RBPMS2, RNF207, DET1, SLC4A4, IQSEC2, ALDH8A1, SH3RF2, HLA-C, CAPN3, ST6GAL2, OBSCN, CEACAM19, RNF146, ANO9, MXRA7, PDE1B, MUC20, NETO2, FAT1, SCAPER, SPATS2L, PTK7, HOOK1, IFI44, RABL2A, DNASE2, ARSG, APLF, POLN, MYRF, HLA-B, DDX60, SERPINF2, SAXO2, PTPRH, CTSW, PLXND1, APOLD1, C20orf204, KCND1, DECR2, CFAP53, CELF6, PSPN, IL17RC, TNS3, FBXL4, HSF4, TRIM67, AJM1, CCDC68, TNFSF9, LAMA5, CNNM1, CPED1, KIF5A, ZNF385A, SLC5A3, RNF169, CYP27B1, ZCWPW1, SKIL, CHAC1, MYO1C, ZNF75D, ZKSCAN3, PPP2R3B, ITGB4, BRME1, PSKH1, MECOM, CXCR4, CELSR3, EPCAM, TRIM73, PSD, SACK1G, AXL, HERC6, HDHD5, CD34, TFCP2, GPD1, PRG2, SYNJ2, CCDC78, ZNF667, PNPLA7, PLXNB2, CLCNKB, CAPN5, LDAH, PRKCB, DNAH1, HES2, TLR3, APOL6, RPL22L1, FAM234A, TAS1R3, DNAH10, CD68, TNFAIP3, PILRA, NLRC5, ZNF862, CD300A, MASP2, CASP4, ACSBG1, TP53I11, CPNE1, CDK19, COL11A2, MED8, CASP7, AKAP6, OSBPL1A, FGF2, IL2RG, HDC, FAM228B, BTN3A3, NTN1, PLEC, NYNRIN, ADM5, RFX3, TLR5, NKG7, VIL1, SLFN5, ZCCHC14, SHISA7, TNFRSF12A, SLCO2B1, AIFM3, CLC, PSMB8, TEX15, PLEKHH3, RASA4B, THSD8, CEP170B, STX1B, ADAP1, EPX, XXYLT1, IQCK, HPGD, SACK1E, IFI35, PABIR3, ADAM11, DDAH1, SPRED3, UACA, UNC5CL, DISP1, JUN, CFAP263, CLU, FBXO42, SUSD2, HBG1, SYN1, ACSF3, ITGA10, TEAD3, TAPBPL, BAIAP2L2, CHM, TMEM187, ZDHHC11, KLHL35, DNASE1, HLA-DPB1, PCED1B, TEAD4, HADH, SLC1A4, RHEX, SPTAN1, TTLL1, FJX1, MAMLD1, ANKHD1-EIF4EBP3, PADI4, OBSL1, VWA5A, LGALS3BP, ZNF704, AOC2, IFIT5, GYPE, ATP10D, RCSD1, CYB561
Column: BLOODA_ADV-2022-007904-mmc2.xlsx-RNA-Seq-Unnamed_1
Caption: Supplementary File 2

Genes (91): GORAB, RGL2, TSPAN14, HYLS1, CPLANE1, WSCD2, CCDC107, SLC27A5, DICER1, DPCD, SCYL3, FLT4, CLHC1, SSR4, FMC1-LUC7L2, FAM107B, KIF13B, TMEM53, OGG1, ANKS3, BCL2L2-PABPN1, SUV39H2, MAIP1, TOR1AIP2, TTC3, MELTF, RIPOR2, ZNF85, ABHD12, MFSD12, GALNT1, PDPK1, FTCDNL1, CEP83, CCDC88C, MBOAT2, SLC20A2, PARP11, IQSEC1, ADD2, PAX8, CEP72, KIF27, RBPJ, ESPN, PPIA, BAZ2B, DNHD1, EXOC2, NCOA1, CAND2, UBC, NEDD4L, WDR4, ZNF581, ANKRD36B, HCN3, PEX14, TUBB6, MBNL1, MASTL, USP6NL, IAH1, RAP1GAP, NSUN2, PHYKPL, SLIRP, RERE, DZIP3, TBL1XR1, ITGA4, TSTD2, SYNGR1, LAMA5, NEDD9, IL3RA, MAPK14, NIT1, MAPK8, ZBTB38, PMF1-BGLAP, DHRS12, SLC25A53, KYAT1, FADS2, ERAP1, GNAQ, TPSG1, ANKRD11, ABO, HDLBP
Column: BLOODA_ADV-2022-007904-mmc2.xlsx-MAJIQ-Unnamed_2
Caption: Supplementary File 2

Paper: PMC9678958
